Paper: PMC9768582 (part 1 of 2)
Gene lists read by software from the paper's tables and supplementary files (Rummagene). Names were converted to human gene symbols, whatever the organism studied; row order is not kept.

Column: mmc2.xlsx-Table_S1-Unnamed_18; mmc5.xlsx-Table_S6-Table_S6_Fetal_samples_used_in_the_study
Caption: fat before pregnancy and greater body weights during pregnancy than control dams (Figures S1A–S1C; **Table S1**)  Table S1. Paternal, maternal, and fetal parameters
Genes (11): F12, F5, F7, F3, F10, F2, ATP5PF, F8, F11, ID1, F9

Column: mmc4.xlsx-Table_S5-Table_S5_Differentially_expressed_genes_with_maternal_WSD_identified_within_major_CD34_cell_clusters
Caption: proinflammatory genes S100A8/9, NFKB1A, and PTGS2 were highly upregulated in both HSCs and cMoPs (**Table S5**)  Table S5. Differentially expressed genes with maternal WSD identified within major CD34+ cell clusters
Genes (1018): TBCC, SDHAF4, RPL23, SKP1, GSTM4, PDAP1, GAR1, TGS1, NOLC1, COL6A3, MED30, CUL5, GTF3C6, PLAC8, RPL35A, CUL3, WDR18, TPT1, RPS3A, CBX3, AKR7A2, MTDH, EIF2S3, ANXA6, FAM204A, ARPC3, ATP5F1A, METAP2, UFSP2, TMSB4X, ADA, HNRNPK, ATXN10, MAGEH1, SORL1, JPT1, LMO2, DHRS1, BCL2L2-PABPN1, PM20D2, EPRS1, GINS1, DUSP6, CD3D, UQCRC1, NDUFB5, CSDE1, SRP72, TXNDC11, SRP14, ELAVL1, CD52, HSD17B11, OSTF1, RBM14, TMEM147, ENO1, CYRIB, AP2M1, COPS5, RANBP1, ANAPC13, PSMA2, RPL26, PSME2, CAPN3, ERGIC1, PSMB10, JUN, PPP3CA, NCKAP1L, MT-ND4L, LCP1, SPINT2, LMAN1, TMEM59, NHERF1, MBNL1, HNRNPU, RCC1, ZFP36, HNRNPC, EIF3E, WASF2, BCL11A, MYC, CFAP410, SMARCE1, DDRGK1, HMGA1, DDX3X, YWHAE, MICOS13, SUPT16H, FHL2, SYPL1, GLUL, NDUFB2, ACTR3, SNRPB, FTL, ABCE1, LRRC26, IL1B, SRSF5, POLR2D, NUCKS1, PFKL, SRSF2, SMARCA5, EIF3D, PTGDR, COX4I1, TUFM, REEP5, LUC7L3, PSMA3, SSBP2, DDX17, EIF3J, CAPZA1, SRI, MBP, GPX1, SEPTIN2, PRP4K, CNBP, KDELR1, SSBP4, PPP1CC, SP110, DEF6, TKT, MTIF3, FUBP1, RPP21, RER1, RNF181, COX6C, THOC7, SIVA1, RPSA, PGD, GNB2, KIFBP, S100A6, RPS26, PPA1, HTATSF1, CINP, GAPDH, SLC25A3, ZZZ3, HSD17B4, CARHSP1, THUMPD3, SFPQ, CTSS, MRPL9, HADHA, CA9, MRPS17, OGFR, CCDC88A, CFAP36, TMBIM6, SAT2, DDX18, CUTA, UBXN4, RPS16, RAB4A, PAK2, COX7B, KCNAB2, SRRM1, LMAN2, QARS1, RPL39, GABARAP, ADI1, NDUFA6, MFNG, CNPY3, NDUFV2, PSMB7, TOMM20, SRRM2, LAIR1, HADH, CYBA, TAF9, WAS, CD44, ACTL6A, UHRF1, HIKESHI, THOC2, MORF4L1, OARD1, MACF1, NUDT5, PRDX6, NUB1, POLR2F, STUB1, SNU13, HCST, EIF5B, MT-CYB, NFE2, HSPD1, NARS1, BST2, ISYNA1, GOLGB1, RAB37, PGRMC1, NOP58, RPS6KA1, HDDC2, MRPS31, RPS2, GADD45B, ZNHIT1, HDHD5, GABARAPL2, STK26, KLHL23, CASP12, RSL1D1, DDB2, RPS9, GRHPR, FNTB, NME2, NDUFC2, OSTC, PHB2, IMP3, PTGES3, RAB2A, TCF25, DBI, CIAO2A, CD164, PSMB3, DCTPP1, RPS24, P4HB, PLIN3, B2M, SKIC8, NDUFB3, EEF1A1, PRKDC, AURKAIP1, CTSH, HADHB, PFDN6, NAA20, ETF1, RPS13, ACBD6, ADSL, ATP6V0E1, LAT2, FABP5, DAZAP1, CLNS1A, RBFA, COX16, ZNF106, TRIR, CD320, RPS23, OSBPL2, SPMIP1, UBE2D3, SCAND1, TMEM230, TRIM38, BPTF, NGLY1, CLINT1, ZRANB2, PABPC1, PAPOLA, AIMP2, CMTM7, CPNE1, RPL18, SSR4, CCDC85B, EIF3H, PRRC2C, VPREB3, PTPMT1, UBE2E3, BTK, MBD3, TPI1, BTF3L4, NPM3, WASHC3, ARL6IP5, RTF2, PSMG1, MDH2, RHOH, SNRPD3, CS, NDUFB10, CD47, RPLP2, NRP1, MIF, DDX3Y, ID2, SNRPD1, NDUFS8, IKZF1, PRPSAP2, RPS27L, CASP1, M6PR, ATP5MC2, MAZ, RRP7A, TMC8, LYZ, EEF2, CAPRIN1, SDAD1, ITM2C, EIF3F, HINT2, DDOST, TXNDC12, EIF4A3, TNFRSF1B, PREX1, IRF2BP2, NDUFA1, ACTG1, SELENOS, SCCPDH, UQCRB, FBXO9, PDCD2, SHMT2, MDH1, CDK4, GMPS, PSIP1, NUDT3, PRPF40A, ZNF581, ACAD10, PSMB5, RPL36, BNIP3L, COXFA4, TMEM35B, PPP1CA, PSMA5, PDIA6, DDX46, CD37, HSD17B10, LSM2, CSNK2A1, TFAM, EEF1E1, MRPL33, SELENOH, CD63, PIGF, TMEM134, APPL1, TOPORS, SUB1, RNASET2, MRPS25, TOMM22, ANXA5, SUCLG1, CARD19, SCP2, CDK2AP1, GSPT1, NELFCD, TRAPPC5, IGBP1, NCF4, UBE2L6, HIGD2A, AP1S1, RPL4, POLR3H, PHB1, HNRNPH3, DARS1, COX6B1, BZW1, ZC3H10, CLTC, CALCOCO2, DCTN2, PGK1, RDM1, KIF2A, CHCHD2, SMS, MT-ATP8, RPS14, SNX6, ATIC, RPL38, GTF2I, MFF, ZNF414, NOC3L, HDAC1, GLRX5, NDUFB9, ST6GALNAC4, HNRNPL, SRSF6, DENR, SNW1, CSNK1A1, AGGF1, MSN, RPS3, UQCRH, PPP6R1, TXN, RPL7, ACTN1, VPREB1, MRPL41, COMT, SEM1, LGALS3, ATP5MC3, MRPL51, NT5C, APEX1, MATK, RPL8, ZNF483, IL2RG, RPS12, CTDNEP1, CDC42, MAP2K2, FAM78A, HNRNPF, ZNF644, LSM10, CFDP1, GRB2, RPL10, RHOBTB3, HDGF, SKAP2, CCT7, TRIM22, SSR3, ETFB, FKBP1A, XRN2, PSMB1, RNF130, ITGA6, CAP1, REST, SOD1, GPAA1, RARS1, GDI2, IDH2, CORO1A, PSME1, HNRNPA2B1, BCL2, CPSF3, ACE, RPS5, PTBP1, MPC2, RABAC1, DOCK8, TMA7, ARL6IP4, GTF3A, MCM6, RPL28, CCNI, PARP1, UBE2B, CYFIP2, CNOT2, RTCB, RPS7, MPST, MYL6B, TMEM126A, ARHGDIB, RPL22L1, MAF1, HOOK3, URGCP, TARS1, POLR1G, RPL12, BRI3, PSMG2, EIF4EBP1, RPA3, EID1, PPP1CB, USP1, SYNGR1, LITAF, PTRHD1, MRPL24, MYCBP2, TSPAN4, DNAJC8, PHPT1, LZIC, ABHD17A, DKC1, UMPS, TMEM160, ANXA7, HOPX, PHF14, MTIF2, TIMP1, ATRX, LRPPRC, SNRNP70, TIMM17A, THRAP3, CLTA, ARGLU1, FAIM, ESAM, ILF2, PNISR, ZCRB1, COX5B, TWF2, RPL36AL, VPS51, TMED4, PIK3R1, GNG5, ACTB, RPS29, SLU7, PPM1G, CYB5B, MRPS33, ENY2, EIF2AK4, MRPS7, SOD2, PSMA1, FNBP1, EGFL7, NUCLEOLIN, KLHDC2, NUCB2, MRPL40, PSMA7, HMGN3, RNF7, NCOR1, RPL7A, CCNG1, UBA52, SMARCB1, EIF1B, RHOA, PRDX3, UQCRC2, CD69, RPL24, RIF1, S100A10, HSBP1, TCEA1, HINT1, RAG1, ILF3, CCT5, PLAAT4, ST13, SAP18, RACK1, H2AZ2, ATG3, ARF4, DIABLO, GCN1, SERBP1, AIMP1, TXNL4A, ARHGAP25, PIN1, TRIM72, ATF4, DIAPH1, RPS4Y2, MTF2, RWDD4, UBAC2, FBL, PKN1, ITGA4, GTF2A2, LRRFIP1, PNN, ID3, SSR2, POLR2E, PSAP, ATP6V1G1, SINHCAF, SEPTIN6, H2AJ, MCL1, SH3BGRL, SLC25A43, INKA1, NAXE, KDM1A, PWP1, SERPINB1, TRMT112, MRPL15, ZFR, ARHGDIA, TMBIM4, RPL13A, PSMD4, PSMC3, CLIC1, PMPCA, AK2, RHOG, RPS20, VPS36, BOD1L1, ERP44, AIP, PCBP1, VDAC2, PFN1, RBM8A, ELOC, SF3B4, BCKDK, SAC3D1, SHMT1, PCNP, MRPL47, TMEM123, IK, PPIB, THYN1, VAMP8, EEF1D, ESD, EIF3L, AHCY, CD53, SUMO1, ATP5PB, APOL2, PRDX4, PTP4A3, HSP90AB1, ACTR10, FKBP8, RPS27A, TIGAR, HMGB1, ELOB, ALYREF, UBE2I, AP3S1, TMOD3, TMED9, CAPZB, RPL37A, C1QBP, TLN1, DDX39B, EEF1G, DEGS1, SUCNR1, STOML2, EIF3K, PCDH17, ERGIC3, SERPINB9, HPCAL1, PPP1R12A, DLK1, WBP11, ATP5F1C, EIF1AY, SPTBN1, FAM216A, RPL34, NDUFA5, TINF2, FOS, ENSA, NDUFB11, SMC3, SFXN1, RPS11, NDUFS4, RAP1A, HNRNPH2, RAB7A, TPM4, HNRNPR, DAP3, CAT, CHM, PFDN4, EIF4B, TRIM28, ERI3, RPL5, SPG21, SPN, HNRNPD, KRTCAP2, RPS4Y1, NONO, GLO1, SRSF11, UCHL3, CIAO2B, KRR1, ARF1, MSH6, PRKCB, MATR3, CD59, IFI16, CFAP73, SLC35E2B, PAOX, RPL35, UBXN1, CYB5R3, ERG, RPL9, COA4, PRDX1, TRA2A, NMI, SRM, PMP22, CDCA7L, NDUFAF4, CCT6A, RPL23A, ZNF428, RAB14, FXYD6, NT5C2, BCL7C, RBMX, EIF4A1, TFB1M, UFC1, UBE2N, PDCD5, PSMA4, COX5A, RGS9, RPL3, FUNDC2, COMMD6, NSMCE4A, ELANE, ZNF292, RASGRP2, UBA2, HNRNPA1, SNX3, TMSB10, VPS35, SF3B6, SF3B2, RPL27A, NDUFB4, ICAM3, PPT1, RAN, IAH1, HDAC2, FKBP3, RPS15, IRF3, SNX5, SNRPE, ELF1, TTYH3, CCT2, NUDC, ARF5, PAIP2, MKKS, RPL30, SDHAF2, HNRNPDL, NIT2, VAPA, CDV3, PSMD11, PSMD6, OAS2, EIF6, METTL26, PMPCB, ECHS1, EEF1B2, DRAP1, RPL22, GNG2, SF3B3, PRDX2, POLD2, TMED2, NDUFB7, MALSU1, ROCK1, TAX1BP1, SMC6, ERP29, PTGES2, UBB, ITM2B, LSM6, MCM4, CAPZA2, NOP16, ZNF22, IRF1, MAPKAPK3, AEBP1, RPS21, TFG, RPS27, MCM3, PSMA6, SRP9, TM7SF3, MAGOH, COX7C, PAICS, LTB, SNRPD2, ADD1, FTH1, BEX1, ELOA, SEPTIN11, TCEAL8, GLRX3, RPS4X, MTPN, ANXA2, GRN, TOMM7, CFL1, SYK, URI1, TRIM25, CD79A, RSL24D1, SOCS2, IL16, CD72, PRMT1, CALR, METTL9, VDAC3, SELL, RPL27, OCIAD1, PNPLA7, MRPL36, ATP5MC1, ADH5, PSMC2, GMFG, PDHA1, HAX1, GUCY1A1, BRK1, AKR1A1, VCP, RAD23A, NHP2, NUDT21, RPL15, SNX17, PSMB2, GUK1, ATP5F1E, DCTN3, CEP170, RPL13, DDX24, GTF2H5, LAMTOR2, NDUFA12, PPIG, EIF3A, RPS28, TOP2B, LSM4, PARK7, SYNGR2, OS9, PPIH, CPEB1, PTRH2, CHP1, DNTTIP1, EBNA1BP2, TFDP1, DGKZ, CD74, RPL32, PYCARD, SSU72, DCUN1D5, MRPL22, KHDRBS1, RPL6, DAP, CYC1, NOP56, GNL3, RPLP1, TAGLN2, TGFB1, ZCCHC7, MRPS9, RUVBL1, ACTR2, ADGRG1, SPCS2, SMAP2, DDX1, ERBB3, MARCHF7, STRAP, TPM3, TOMM40, TXNL1, GADD45GIP1, DMAC1, PSMC5, MRPL23, BCLAF1, PTPRCAP, UBE2V1, PIH1D1, DAD1, EXOSC7, MRPL32, NSRP1, SMARCC1, CCDC50, SEPTIN7, SEC62, EIF4A2, WDR13, ATP6AP2, SNRPA, FAU, COX11, TBCB, TOP1, TPR, SH3BP5, RPL10A, STRBP, CCT3, NOG, UTP11, TSC22D1, RWDD1, GNA15, CPNE3, EIF1AX, NDUFAB1, TSR2, P2RY8, L1TD1, GSTP1, ETV6, PPP4C, EIF3G

Column: mmc4.xlsx-Table_S5-Unnamed_7
Genes (274): DUSP6, COMT, GLRX3, TMEM59, BRK1, RPS5, CFAP36, TMEM230, TM7SF3, HOOK3, WDR13, TGS1, RPL27, RGS10, ITM2B, RPL26, RPL9, HHEX, ETHE1, LYN, KRTCAP2, SAT2, RPL24, TMEM14B, HSPA5, EEF2, MMRN1, TRIM72, STMN3, TNFSF10, IMPDH2, HNRNPDL, CCDC85B, MRPS17, NCOA7, EIF1AX, MTPN, L1TD1, RPL32, DAZAP1, NIFK, IAH1, VDAC2, SMDT1, EIF3I, RPL39, LYZ, CMAS, TMEM97, RACK1, UPF3B, ARHGDIB, TSPO, CASP12, CLINT1, JUN, SNU13, PRTN3, GMPR2, ATF4, H2AC20, BTG1, COX5B, CD63, CTSS, TPT1, HSH2D, SERPINB1, PIGF, FGL2, BEX4, BEX1, LITAF, EIF4A3, NPM1, ST13, SKAP1, RAMP1, COX7C, RPL15, TWF2, EIF3F, MPC2, RPLP1, CLIC1, HNRNPF, PFN1, EEF1D, BST2, ZFP36, TMC8, IGBP1, HSD17B4, RPS20, RPL23A, RPL3, ARPC3, RPL7A, POLR2D, MDH1, FTH1, TKT, NUCLEOLIN, GCSAML, CLTA, LMO4, PRDX1, CDK2AP1, H1-3, FOS, ATP5F1A, NFE2, MRPL41, RNASET2, HSP90AB1, PNP, MAGOH, YPEL3, IL1B, HEXB, VCAN, ELOA, EID1, GTF2I, CD81, ANXA6, MYL12B, AIF1, RPL6, RPL10, JAG2, HOPX, RPL22L1, ESAM, ATP5MC2, ACAP1, GUCY1A1, SRSF6, RPL31, EIF3E, SRSF5, EGFL7, H1-10, ATXN10, FKBP8, NDUFV2, ERGIC3, KDELR1, ITM2C, PABPC1, EIF3M, RPSA, RPS4Y2, RPL35A, THRAP3, RTRAF, RRP7A, BTF3L4, DDX3Y, APEX1, RBFA, RPS4X, RPS23, COL6A2, ACTG1, SYPL1, ATP6V1G1, ZNF33A, DDT, CD47, HEMGN, LMO2, DENR, MLLT3, RPL13, RPL18, GNG11, CNBP, UBE2V1, CD37, RPL30, SRSF2, RPS4Y1, RPS3A, SPINT2, GABARAPL2, RPS24, MACF1, P2RX1, ITGA4, EIF4A2, BCL11A, YPEL5, HMGN3, NUDT3, ZNF22, APOE, METTL9, HNRNPA0, GPSM3, PPDPF, SSR2, PTPRCAP, EMP3, GSTP1, MYO1G, DDX3X, BCL2L2-PABPN1, CARD19, GSTM4, GABARAP, RPA3, QARS1, TGFB1, EIF3L, POLR2E, ANXA11, CD164, RASAL3, NOP53, FAU, VIM, BTG2, DUSP1, SMC3, RNMT, GMFG, RPL13A, HTATSF1, HNRNPA1, PMP22, RPS7, BPTF, ICAM3, NOG, ATRX, MAGED2, DDX17, RPS29, RPL12, MT-ND3, ESF1, RAC1, WSB1, INKA1, TOMM20, EIF1AY, DIPK1B, DDOST, WDR83OS, TAGLN2, GDI2, S100A8, DIRAS1, GLIPR1L2, ARL6IP5, ZNF428, MFNG, JPT1, HACL2, MT1M, ANXA5, HNRNPK, DEF6, RPS14, RPL5, LRRC26, RPL10A, ANP32B, CLNS1A, SF3B1, CD52, TPM4, PRDX6

Column: mmc4.xlsx-Table_S5-Unnamed_14
Genes (32): MT-ND2, S100P, COX7C, FCN2, CCL3, CD1C, RPS4Y1, S100A9, S100A8, MT-CO2, MT-CO3, FOLR2, MT-ATP6, NFKBIA, RPS4Y2, ELANE, MRPS23, KLF6, MT-ND4, PARP6, MT-CO1, CYP11A1, PTGS2, AOAH, MT-ND3, LY6D, MBD3, MT-ATP8, EIF1AY, GSTP1, BST2, SCN2A

Column: mmc4.xlsx-Table_S5-Unnamed_21
Genes (60): HSP90B1, CLEC11A, RPS4X, NSA2, PYCARD, RRP7A, SERPINB1, MTPN, CCDC85B, RPS4Y1, L1TD1, RPL39, SEC61G, TPM4, JUN, DEFB1, RPL6, DDX3Y, RPA3, SRGN, RPL31, METTL22, SOD2, CTSG, TRAM1, ELANE, GADD45B, ANXA6, COL6A2, MRPL14, FAM89A, P2RX1, PFN1, APOE, EIF1AY, RPS4Y2, TSPAN4, HOPX, RPL37A, SUCNR1, POLR2E, DIRAS1, UBA52, LAMTOR2, PMP22, NT5C2, FTH1, MARCKSL1, NFE2, HSH2D, GSTP1, TYW3, HACL2, COX7C, CYBA, ZFP36, LITAF, MRPS23, CARD19, ATP5MC2

Column: mmc4.xlsx-Table_S5-Unnamed_28
Genes (32): IDH2, MT-CO3, RPLP1, RPS4Y2, MT-ND4L, CAMP, GSTP1, NANS, MT-CO1, MTPN, SCN2A, SELL, FCN2, S100P, MT-ND4, FOLR2, SCAND1, RPS4X, PFN1, CST3, RPS4Y1, TKT, MT-ND2, MT-ATP6, MT-ND3, MT-CO2, COX7C, LIMS1, CNPY3, LY6D, CCL3, DDX3Y

Column: mmc4.xlsx-Table_S5-Unnamed_35
Genes (128): PAOX, PRIMPOL, ALKBH3, UFSP2, RPS4Y2, GLB1, CASP3, STAR, ITM2A, TYMS, GNG11, HBQ1, BTF3, CD44, PARP6, H2AZ1, PLOD1, MT-ND4, MTX1, DDX3Y, MT-CO2, MTPN, UBL5, SEPTIN5, HES1, P2RX1, DTYMK, FUOM, IL1B, RNF103, MT-CO1, CALD1, ACTG1, MT1M, GSTP1, RPS4X, NOSTRIN, ATP5MC1, FN1, MT-ND2, LYZ, MT-ATP6, CYBA, STIP1, NRGN, PSMB8, RAB6B, LMO2, HSH2D, RTL8B, ESAM, ITM2C, RRM2, AIF1, ATP5MC2, TESPA1, EIF1AY, MGST3, LMO4, RPL9, MT-ND3, CENPW, MRPL14, FCER1A, NPW, TPM4, TMED3, VIM, TPT1, KIAA2013, NET1, HSCB, HEMGN, PCLAF, CAPG, ALOX15, FDXR, PABPC1, RPL31, RGS18, TNFSF10, RRP7A, DLK1, SRSF5, OST4, HCST, CFAP36, GSTT2B, TMEM258, MT-ND4L, BNIP3L, CPVL, RPL6, RPS4Y1, APOE, SAT1, COMMD7, APEX1, RPL19, GLUL, RNASET2, TWF2, DBI, PPDPF, COX7C, PDCD4, RPL3, SLC38A8, CD84, CMA1, PLAC8, ELANE, TRIB2, TSPO, RPS20, LTC4S, CALY, CAVIN2, LGALS3BP, DUSP6, ANXA11, RRM1, MT-ATP8, MCM3, HSPA8, RNASEH2C, RPL39, MMRN1

Column: mmc3.xlsx-Table_S4-Unnamed_1
Caption: fetuses were largely overlapping (Figure S3B), with a total of 21 cell clusters identified (**Table S4**)  Table S4. Single-cell markers used for progenitor cluster identification
Genes (26): BST2, ITGA4, HOPX, EGFL7, PMP22, RAMP1, DLK1, KLHL13, BEX1, PTPRCAP, CDK6, MAGED2, IGFBP2, ESAM, FUT1, PHGDH, CD59, CD34, TSPAN4, ITM2C, PCBD1, CTSW, HSP90AB1, GUCY1A1, NPM3, HSH2D

Column: mmc3.xlsx-Table_S4-Unnamed_2
Caption: fetuses were largely overlapping (Figure S3B), with a total of 21 cell clusters identified (**Table S4**)  Table S4. Single-cell markers used for progenitor cluster identification
Genes (48): H2AC20, HOXA9, STMN3, RPL34, CCNL1, BST2, FOS, EGFL7, HOPX, GCSAML, APOE, ITGA4, YPEL3, RBPMS, HHEX, MAGED2, BEX4, FUT1, ARGLU1, MLLT3, NCOA7, NRIP1, GLIPR1L2, HMGN3, CD164, H2AC6, RNMT, GUCY1A1, EGR1, DUSP1, YPEL5, MCL1, TPT1, RPS24, JUN, ALDH1A1, HES1, GNG11, CD34, PNISR, ITM2C, PM20D2, PTPRCAP, RAMP1, INKA1, CD37, BTG2, HEMGN

Column: mmc3.xlsx-Table_S4-Unnamed_3
Caption: fetuses were largely overlapping (Figure S3B), with a total of 21 cell clusters identified (**Table S4**)  Table S4. Single-cell markers used for progenitor cluster identification
Genes (23): RPS4Y1, HSP90AB1, NRGN, HES1, ALDH1A1, CD34, CD164, RPS4Y2, GUCY1A1, RAMP1, EIF1AY, PMP22, JUN, DLK1, FOS, EGFL7, DDX3Y, FUT1, ITM2C, ATF3, BTF3, CD59, HOPX

Column: mmc3.xlsx-Table_S4-Unnamed_4
Caption: fetuses were largely overlapping (Figure S3B), with a total of 21 cell clusters identified (**Table S4**)  Table S4. Single-cell markers used for progenitor cluster identification
Genes (73): SRGN, SNX5, SLC43A3, CD46, CTNNBL1, HYAL3, APOE, SRSF5, IKZF2, ECHS1, TESC, SLC40A1, RNF130, CMA1, CD63, ANXA4, KLF1, TSC22D1, DPP4, AMD1, DIRAS1, CREG1, MPP1, PLIN2, CSF1, CPA3, CLU, GATA1, ISG20, CAVIN2, GATA2, BTG1, GPX4, ITM2A, DHRS3, UBA7, GMPR2, BACE2, CD84, FCER1A, CMAS, RUNX1, CPVL, STAR, CD34, CALR, MMD, RAB44, APOC1, NT5M, PRG3, TFRC, TNFSF10, CASP3, FHL2, MLLT3, MLEC, MS4A2, RAB37, ZBTB16, ALOX15, GSE1, LMO4, CD82, ITM2B, NFE2, HSH2D, ITGA4, TRIB2, SYNGR2, TENT5C, SLC38A8, P2RX1

Column: mmc3.xlsx-Table_S4-Unnamed_5
Caption: fetuses were largely overlapping (Figure S3B), with a total of 21 cell clusters identified (**Table S4**)  Table S4. Single-cell markers used for progenitor cluster identification
Genes (130): CCDC34, PPDPF, RNASEH2A, SPC25, TUBA1A, TUBB, STMN1, ATAD5, CENPU, SLC25A44, H1-5, RRM2, CKAP2L, HMGB2, MCM7, RDM1, LSM4, CENPM, CHAF1A, ATAD2, DLK1, DIRAS1, ARHGAP11A, H3C15, H2AZ1, EGR1, NASP, H3C2, RAMP1, H4C5, RPA2, MCM10, CDC45, ORC6, BRCA2, SYNE2, H2AX, POC1A, COL6A2, TACC3, CBX5, GMNN, CDCA8, CCDC167, SSRP1, HOXA9, DNMT1, UBE2T, MKI67, RRM1, H1-4, HELLS, GINS1, PMP22, TYMS, PCNA, PSIP1, KIF11, RAD51AP1, BIRC5, NUF2, H2AC12, ZWINT, NUSAP1, KIF15, HEMGN, PKMYT1, H1-1, H2AC20, CKS2, HIRIP3, PHGDH, RFC4, KIF20B, LIG1, CKS1B, ITGB3BP, CENPW, TPX2, MAD2L1, MYBL2, DTYMK, MNS1, CXXC5, LAG3, DIAPH3, TOP2A, KIFC1, BEX1, CDK4, NCAPD3, CDCA3, AURKB, HMGN5, FBXO5, SGO1, ISYNA1, KIF2C, PCLAF, MGME1, MIS18A, H1-3, H1-2, CD59, KIF22, H1-10, DDT, USP1, NCAPH, CCNA2, SMC2, H4C3, CDT1, CDK1, H2AC8, E2F8, BRCA1, BUB1B, IGFBP2, NDC80, RAD51, SIVA1, MCM3, NUCKS1, CENPF, NUP62, CLSPN, NRGN, NCAPG, HMGB1

Column: mmc3.xlsx-Table_S4-Unnamed_6
Caption: fetuses were largely overlapping (Figure S3B), with a total of 21 cell clusters identified (**Table S4**)  Table S4. Single-cell markers used for progenitor cluster identification
Genes (178): SGO1, HDGF, PIMREG, LBR, LMNB2, ARHGEF39, CDKN3, ILF2, HJURP, RAN, SPAG5, SYPL1, TPX2, MORF4L2, UPF3B, HMGN3, CEP55, CDC20, EIF1AX, DEPDC1, NDE1, SMC2, MIS18BP1, HMGB2, DNAJB6, SUN2, CKS2, ZWINT, TUBA1C, TACC3, KIF4A, TROAP, NDC80, TUBA1A, CGGBP1, BUB3, RHEB, KIF23, HNRNPR, CCT4, NUF2, PNRC2, KIFC1, TM7SF3, PMP22, UBE2E3, HSP90B1, KNL1, PTTG1, MKI67, ASPM, RAD21, MZT1, PRC1, NCAPD2, ANP32B, CD59, KIF20A, CENPM, RNF26, CKAP5, PTGES3, DYNLL1, CDCA8, CDCA3, CEP70, DIPK1B, GNG11, H2AZ1, KIF20B, CCAR1, CLU, CKAP2L, DLGAP5, NEK2, HHEX, GTSE1, HINT2, DNAJA1, STIP1, CDC25B, KIF15, LSM5, ALDH1A1, CENPE, RANGAP1, RBMX, H4C3, LARP7, TMPO, BCL2L2-PABPN1, HOXA9, FN1, TTK, PLK1, HMMR, HNRNPA2B1, MMRN1, BUB1B, KIF2C, DLK1, SRI, AURKB, CDK1, CENPW, KIF14, HMGB1, H2AZ2, SFPQ, DTYMK, PRPSAP1, KPNA2, COX20, KIF22, BIRC5, NCAPG, HEMGN, AURKA, UBB, HSP90AA1, CD164, CCNB1, CKAP2, H2AX, NUCKS1, NUSAP1, ARHGAP11A, EIF4G2, UBE2S, BRD8, CENPF, PHGDH, CDCA2, CCNA2, TPR, CALM3, UBE2T, ITGA4, HNRNPA3, G2E3, CKS1B, PDLIM1, PPP1R10, KIF11, TRIM59, CDK5RAP2, LMNB1, H2AC6, CENPC, TUBB, PSRC1, MAD2L1, NUP37, SGO2, SMC4, RAP1B, TPM4, RDM1, CNTRL, CCNB2, FKBP3, STMN1, BUB1, CD34, NNT, VDAC3, HMG20B, HNRNPH3, DCTN3, FGFR1OP2, ANP32E, REEP4, TOP2A, ESAM, CIT, GPSM2, SEPTIN7, HP1BP3

Column: mmc3.xlsx-Table_S4-Unnamed_7
Caption: fetuses were largely overlapping (Figure S3B), with a total of 21 cell clusters identified (**Table S4**)  Table S4. Single-cell markers used for progenitor cluster identification
Genes (63): RAB27A, CAV2, FAM107B, CSF3R, PCBD1, ALAS1, VAT1, IER3, LAIR1, ELANE, CTSG, PPA1, TMED3, CALR, ATP6V0A1, CD34, CAV1, RASGRP2, MLEC, VAMP8, NAA38, IGFBP2, MRPL33, MPO, CLEC11A, SSR4, SLC2A5, PNP, TM7SF3, NKG7, CST7, CEBPE, PLPPR3, PRTN3, P4HB, PPIB, AZU1, NDRG1, NPM3, FNDC3B, PRAM1, EIF3A, ENO1, RAB44, CD59, ERP29, FAH, PPT1, CAVIN1, SRGN, TENT5A, MYC, AGTRAP, HSP90B1, HCST, NUCB2, DUSP6, CLEC12A, SYNGR1, APMAP, NT5C2, SERPINB1, PDIA6

Column: mmc3.xlsx-Table_S4-Unnamed_8
Caption: fetuses were largely overlapping (Figure S3B), with a total of 21 cell clusters identified (**Table S4**)  Table S4. Single-cell markers used for progenitor cluster identification
Genes (74): PPA1, IER3, NPM3, CAVIN1, ENO1, PNP, EIF3A, DDX3Y, CSF3R, FKBP2, NAA38, RPS4Y2, AZU1, EEF1B2, PDIA3, PLPPR3, NUCB2, PLAC8, RPN2, DEFB1, RPS4Y1, PDIA4, MLEC, CTSG, FAM241A, HSP90B1, BTF3, CAV2, MYC, VAT1, CLEC11A, NT5C2, SEC61B, SYNGR1, VAMP8, VCAN, APMAP, SLC2A5, PPT1, PLEK, PDIA6, EIF1AY, IGFBP2, NME2, CALR, RAB44, RPL19, PPIB, PCBD1, SSR3, CAV1, AGTRAP, MPO, CEBPE, MRPL33, HSPA5, NKG7, CD34, SRGN, CHID1, FAM107B, GALNT3, ELANE, LAIR1, MANF, SSR4, HCST, RAB27A, PRTN3, P4HB, SERPINB1, ALAS1, SRM, CLEC12A

Column: mmc3.xlsx-Table_S4-Unnamed_9
Caption: fetuses were largely overlapping (Figure S3B), with a total of 21 cell clusters identified (**Table S4**)  Table S4. Single-cell markers used for progenitor cluster identification
Genes (102): ADAMDEC1, RETN, DAP, NDUFS6, IL13RA1, PLXNB2, FTL, AGTRAP, VCAN, CAPG, CSTA, NDUFA2, TIFAB, CTSG, F13A1, LYZ, TMSB10, MPO, DPH2, ALAS1, LYST, COX8A, LAMP1, IRF2BP2, FCGR1A, ANXA5, VAT1, SAMHD1, MRPL33, EMP3, PSMB10, NDUFS7, GADD45B, RDH5, MSRB1, SRGN, ANXA1, COTL1, IL6R, VSIR, MRPL23, RPLP1, ANXA6, KLF4, AZU1, MBD3, CLEC12A, CORO1A, MT1M, MRPL41, RNASE6, SLC43A3, IGSF6, HCST, CYP11A1, LAMTOR4, SAT1, MT-ND3, LSM7, S100A4, PYCARD, MT-ND2, EIF3A, MYO1F, ARL8B, FAM107B, CD63, SEC61B, ANXA2, OAZ1, SLC16A3, TKT, PNP, STAC3, FLNA, GABARAP, EFHD2, PRTN3, UNC93B1, CSF1R, APLP2, NAA38, SERPINB1, COX6B1, UQCRQ, PPT1, CFP, COX4I1, ERP29, AIF1, PRAM1, ADA2, LCP1, SERPINB10, MFSD1, IFI16, VIM, ENO1, SPNS3, FCN1, CTSB, CYBA
